Paper: PMC2248209
Gene lists read by software from the paper's tables and supplementary files (Rummagene). Names were converted to human gene symbols, whatever the organism studied; row order is not kept.

Column: 1476-4598-7-8.nxml--Gene_Symbol
Caption: to avoid individual genetic variation, we profiled paired samples from the same patient (cohort **2**)  List of gene targets selected for TaqMan® Validation in cohort 2S100A8ZNF218MMP9IL1R2SEPTIN6NRG2SPDEFTJP3FGF2FOXF1
Genes (10): FGF2 NRG2 S100A8 FOXF1 TJP3 IL1R2 MMP9 SEPTIN6 TSHZ2 SPDEF
